Paper: PMC6014168
Source: Rummagene, which extracts columns of genes from supplementary tables. Genes are given as human symbols even where the study used another organism, and not in the table's order.

Column: mbc-29-490.nxml--Unnamed_0
Caption: glycolytic genes (25 out of 34) displayed strong down-regulation 30 min after nitrogen repletion (**Table 1**)  Changes in glycolytic transcript levels as measured by microarray hybridizationGenePGK1GPM1TDH2TDH3TDH1ENO2PDC1TPI1ENO1PDC6MDH2PFK1PCK1ALD2PGI1ALD4GLK1CDC19PFK2ADH1HXK1PGM1PDA1FBP1ADH3PYK2ADH4ADH5PYC1ALD5ADH6ALD6PYC2
Genes (19): PYDC1, ADH1A, FBP1, PFKM, ENO1, ADH4, PGK1, ADH5, MDH2, ADH6, SLC5A5, HK1, TPI1, PFKFB3, ADH1C, PCK1, PGM1, ENO2, PTK2B
